Gene lists read by software from the paper's tables and supplementary files (Rummagene). Names were converted to human gene symbols, whatever the organism studied; row order is not kept.

Genes (1485): AAMDC, ABCA1, ABCB1, ABCC3, ABCF1, ABHD2, ABL1, ABLIM1, ACACA, ACACB, ACADSB, ACADVL, ACAT1, ACAT2, ACBD3, ACBD6, ACTR2, ACTR3, ADAMTS12, ADAMTS19, ADGRB3, ADGRL2, ADGRL3, ADGRV1, ADH5, ADRM1, AHCY, AHCYL1, AHI1, AK3, AKR1B1, ALAS1, ALCAM, ALDH1A1, ALDH1A2, ALDH2, ALDH3A2, ALDH9A1, ALKAL2, AMBRA1, AMHR2, ANAPC11, ANK3, ANKRD17, ANP32B, ANTXR1, ANXA2, ANXA5, ANXA7, AOPEP, AOX1, AP1S1, AP2S1, AP3S1, APLP2, APOA1, APOC1, APOE, APP, AQP11, ARB2A, ARF1, ARF3, ARFGAP3, ARHGAP12, ARHGAP24, ARHGEF12, ARID1B, ARID5B, ARIH1, ARL1, ARL15, ARL2, ARL3, ARL5A, ARL6IP1, ARL6IP4, ARL6IP5, ARLN, ARMCX3, ARPC2, AS3MT, ASAH1, ASB3, ASB4, ASPH, ASXL1, ATF4, ATP1A1, ATP2A2, ATP2B4, ATP5F1E, ATP5IF1, ATP5MC2, ATP5ME, ATP5MF, ATP5MJ, ATP5PD, ATP6V0C, ATP6V0D1, ATP6V1A, ATP6V1D, ATP6V1E1, ATP6V1G1, ATRNL1, ATRX, AUP1, AUTS2, B2M, B4GALT5, BABAM1, BABAM2, BAG3, BAIAP2L1, BANF1, BAZ2B, BBLN, BBS2, BCHE, BCLAF1, BEX1, BEX3, BEX4, BIRC6, BIRC7, BLOC1S1, BNIP3, BPNT2, BPTF, BRAF, BRD2, BRI3, BST2, BTBD3, BTBD9, BTF3, BTG2, BTG3, BUB3, C11orf58, C11orf96, C19orf53, C1orf21, C2CD2, C6orf62, C7, CACNA1D, CACNA2D1, CACNB2, CACYBP, CADM1, CADPS2, CALD1, CALM1, CALM2, CALM3, CALN1, CALU, CAMK1, CAMK2N1, CANX, CAP1, CAPNS1, CAPZA2, CARHSP1, CARMIL1, CASP9, CAST, CAT, CAVIN3, CBR1, CBX3, CCDC12, CCDC25, CCDC47, CCDC69, CCN3, CCND1, CCND2, CCNI, CCNL1, CCS, CCT3, CD164, CD46, CD47, CD55, CD59, CD63, CD74, CD81, CD83, CD9, CD99, CDC42, CDH2, CDK2AP1, CDK2AP2, CDK4, CDK6, CDK8, CDKN1A, CDKN1C, CDV3, CEBPB, CEBPD, CEBPZ, CEBPZOS, CEP85L, CERS2, CERS6, CETN2, CFDP1, CFL2, CHCHD3, CHD2, CHD4, CHD9, CHKA, CHMP3, CHMP5, CHURC1, CIAO2A, CIAO2B, CIB1, CIMIP2B, CIRBP, CITED2, CKAP4, CKS1B, CKS2, CLASP1, CLDN1, CLEC11A, CLIC1, CLK1, CLNS1A, CLPP, CLTC, CLU, CMAS, CMSS1, CMTM8, CNBP, CNIH1, CNN3, CNPY2, CNTN5, COA1, COA3, COBLL1, COL11A1, COL15A1, COMMD1, COMMD6, COPA, COPB2, COPE, COPRS, COPS6, COPS8, COQ10B, COQ9, COX17, COX20, COX4I1, COX5B, COX6A1, COX6C, COX7A1, CPB1, CPEB4, CPNE1, CPNE3, CPSF6, CREB3L2, CREBL2, CREBRF, CREM, CRTAP, CRY1, CS, CSDE1, CST3, CTBP2, CTNNB1, CTNND1, CTSA, CTSB, CTSD, CTSL, CTSZ, CUX1, CXCR4, CYB5R3, CYBRD1, CYC1, CYCS, CYP11A1, CYP11B1, CYP11B2, CYP17A1, CYP21A2, CYP51A1, CYRIB, CYSTM1, DAB2, DACH1, DAD1, DAPL1, DAZAP2, DBI, DCLK1, DCN, DCP1A, DCUN1D5, DDB1, DDOST, DDR2, DDX17, DDX24, DDX3X, DDX46, DDX5, DDX50, DEK, DENND5B, DGUOK, DHCR24, DHCR7, DHRS4L2, DHRS7, DHRSX, DLC1, DLG1, DLGAP1, DLK1, DMAC1, DMD, DNAJA1, DNAJA2, DNAJB1, DNAJB4, DNAJB6, DNAJB9, DNAJC12, DNAJC19, DNER, DNM3, DPP10, DPP7, DPYSL2, DST, DSTN, DUSP1, DYNLL1, DYNLL2, DYNLT3, EBP, ECH1, ECI2, EDF1, EEF1A1, EEF1B2, EEF1D, EEF1G, EFNA5, EGR1, EHMT1, EID1, EIF1AX, EIF1AY, EIF1B, EIF2AK1, EIF2S3, EIF3A, EIF3E, EIF3J, EIF3L, EIF4A1, EIF4A3, EIF4B, EIF4E2, EIF4EBP2, EIF4G2, EIF4G3, EIF5, EIF5B, EIF6, ELOB, ELP1, ELP5, EML4, EMP3, ENO1, ENO3, EPB41L1, EPC1, EPHX1, EPS15, ERC1, ERCC1, ERG28, ERGIC1, ERGIC3, ERH, ESD, ESYT2, EXOC4, EXOC6, EXT1, EZR, FAAP20, FADS1, FADS2, FAM107B, FAM114A1, FAM120A, FAM13B, FAM162A, FAM177A1, FARP1, FBL, FBN2, FBXL7, FBXO11, FBXO21, FBXO9, FCHSD2, FDFT1, FDPS, FDX1, FDXR, FEZ2, FHIT, FHL2, FKBP10, FKBP3, FKBP8, FLOT1, FMNL2, FNBP4, FNDC3A, FNDC3B, FNDC4, FNIP1, FOS, FOSB, FOSL2, FOXK1, FOXN3, FOXO1, FRMD5, FRS2, FSTL1, FTH1, FUNDC2, G3BP1, GADD45A, GADD45B, GADD45G, GADD45GIP1, GALNT2, GANAB, GAPDH, GASK1B, GATA6, GHITM, GIPC2, GJA1, GLIPR2, GLO1, GLRX, GLRX5, GLS, GLUD1, GNAI1, GNAI2, GNAS, GNB1, GNB2, GNG10, GNG11, GNG12, GNPTG, GNS, GOLGA4, GOLGB1, GOLM1, GOLM2, GOT2, GPATCH8, GPC6, GPI, GRAMD1B, GRB14, GRPEL1, GSPT1, GSTO1, GTF2E2, GTF2I, GUK1, GULP1, H1-10, H2AJ, H2AZ1, H3-3B, H4C3, HAGH, HBA1, HBA2, HBG1, HBG2, HDAC2, HDGF, HDLBP, HEBP1, HEBP2, HELZ, HERC2, HERPUD1, HES1, HIBCH, HIF1A, HIF3A, HIGD2A, HINT1, HINT2, HLA-A, HLA-B, HLA-C, HLA-DRA, HLA-E, HMGB1, HMGCR, HMGCS1, HMGN1, HMGN2, HNRNPA1, HNRNPA2B1, HNRNPAB, HNRNPDL, HNRNPH1, HNRNPK, HNRNPM, HNRNPU, HOPX, HOXA5, HP1BP3, HPCAL1, HS2ST1, HSBP1, HSD3B2, HSDL2, HSF1, HSP90AA1, HSP90AB1, HSP90B1, HSPA1A, HSPA1B, HSPA5, HSPA6, HSPA8, HSPA9, HSPB6, HSPD1, HSPH1, IARS2, ID2, IDH1, IDI1, IER2, IFI27, IFI6, IFITM3, IFT25, IGF1R, IGF2BP2, IGF2BP3, IL6ST, IMMP1L, IMMP2L, IMPDH2, INAFM1, ING2, INHA, INPP4B, INSIG1, INSR, IP6K2, IPO7, IQGAP1, IQGAP2, IRF2BP2, IRS2, ISCU, ISOC2, ITCH, ITFG1, ITGA2, ITGA9, ITGAE, ITGB1, ITM2B, ITM2C, ITPA, ITPR1, IVD, JAKMIP2, JMJD1C, JPT1, JUNB, JUND, KANSL1, KCNJ5, KCNK2, KCNK3, KCNMA1, KCNQ1, KCTD3, KDELR2, KDM2A, KDM5A, KDM5B, KDSR, KIAA1958, KIF16B, KIF1B, KIF3A, KLHDC8B, KMT2C, KPNB1, KRTCAP2, KTN1, KYNU, LAGE3, LAMP1, LAMP2, LAMP5, LAMTOR4, LAMTOR5, LAPTM4A, LARP1, LARP4B, LDHA, LEF1, LEPROT, LGALS1, LGALS3BP, LGR4, LIMCH1, LMAN1, LMBR1, LMBRD1, LMNA, LONRF2, LPP, LRBA, LRMDA, LRPPRC, LRRC4C, LRRC58, LRRC75A, LSAMP, LSM4, LSM7, LSP1, LSR, LUZP1, LUZP2, LY6D, LY6E, LYPLA1, LYRM2, LYRM4, MACF1, MAGED2, MAGEH1, MAGI1, MAGI2, MAML3, MAMSTR, MAP1LC3B, MAP3K15, MAP4K3, MAPK1, MAPK10, MAPK8, MARCKS, MAST4, MAT2A, MAT2B, MBD5, MBNL2, MBOAT7, MC2R, MCF2, MCFD2, MCL1, MCOLN3, MCRIP1, MCRIP2, MDH1, MDK, ME1, MEA1, MED12L, MED13L, MEF2C, MEIS1, MEIS2, MEST, METTL26, METTL9, MGAT5, MGP, MGST1, MICU1, MIF, MIMS2, MLEC, MLF1, MLLT10, MMAB, MNAT1, MOCS2, MORF4L1, MORF4L2, MPHOSPH8, MPPED2, MRAP, MRPL1, MRPL12, MRPL14, MRPL17, MRPL18, MRPL22, MRPL24, MRPL28, MRPL33, MRPL34, MRPL41, MRPL42, MRPL50, MRPS14, MRPS18A, MRPS2, MRPS22, MRPS25, MRPS26, MSI2, MSMO1, MSRB2, MT1E, MT1F, MT1X, MT2A, MT3, MTA3, MTCH1, MTDH, MTF2, MTFP1, MTG1, MTIF3, MTPN, MXRA7, MYDGF, MYL12A, MYL12B, MYL6, MZT2A, MZT2B, N4BP2L2, NAA38, NACA, NAMPT, NAP1L1, NAPA, NASP, NAV3, NBDY, NBEAL1, NCAM1, NCAM2, NCKAP1, NCOA1, NCOA2, NCOA7, NDN, NDRG2, NDRG4, NDUFA11, NDUFA12, NDUFA13, NDUFA2, NDUFA5, NDUFA6, NDUFA7, NDUFB3, NDUFB4, NDUFB7, NDUFB9, NDUFC2, NDUFS1, NDUFS4, NDUFV1, NDUFV3, NECTIN2, NEDD8, NEK7, NETO2, NF1, NFAT5, NFE2L1, NFE2L2, NFIA, NFIB, NFIC, NFKBIA, NHERF1, NHP2, NICOL1, NIPSNAP2, NKAIN3, NLK, NME1, NME4, NONO, NOP10, NOP16, NOP58, NOSIP, NPC2, NPM3, NPR3, NPTX2, NR4A1, NR4A2, NR5A1, NR6A1, NRBP1, NRCAM, NREP, NRK, NSA2, NSMCE2, NT5C, NT5C2, NTN4, NUCB2, NUCKS1, NUDT4, NUFIP2, NUPR1, OAT, OAZ2, OCIAD1, OOEP, OPTN, OSBPL9, OST4, OSTC, OTUB1, P3H2, P4HA1, PA2G4, PABPC1, PABPC4, PACS1, PACSIN2, PAFAH1B2, PAFAH1B3, PAK2, PAM16, PAN3, PAPSS2, PARD3, PBX1, PBX3, PBXIP1, PCBP1, PCBP2, PCDH15, PCMTD1, PCP4, PDCD5, PDE10A, PDE2A, PDE8A, PDIA6, PDK4, PDLIM5, PDP1, PDZRN3, PEA15, PEAK1, PEBP1, PEG3, PFDN1, PFDN2, PFDN4, PFDN6, PFN1, PGAM1, PGK1, PGLS, PGM5, PGRMC1, PHACTR2, PHB2, PHF10, PHF20, PHF21A, PHF3, PHLDA1, PHLPP1, PHYH, PIH1D1, PIN1, PIN4, PINK1, PITPNC1, PJA2, PKIA, PLAAT3, PLAGL1, PLBD2, PLCB1, PLD1, PLD3, PLEKHA5, PLEKHA7, PLEKHB2, PLEKHJ1, PLIN3, PLP2, PLXDC2, PMF1, PMPCB, PNKP, PNPLA2, PNPLA8, PNRC1, PNRC2, POLD2, POLR2E, POLR2F, POLR2G, POLR2H, POLR2K, POLR2L, POR, PPA1, PPCS, PPIB, PPIF, PPM1E, PPP1CA, PPP1CB, PPP1R13B, PPP1R15A, PPP1R9A, PPP2R1A, PPP2R5C, PPP3CA, PPP4C, PPP6R3, PQBP1, PRDX1, PRDX2, PRDX4, PRELID1, PREPL, PRKACA, PRKAR1A, PRKAR2B, PRKCA, PRKD1, PRKDC, PRMT1, PRP4K, PRXL2A, PSAP, PSD3, PSMA2, PSMA4, PSMA7, PSMB10, PSMB4, PSMB5, PSMB6, PSMB7, PSMC1, PSMC3, PSMD12, PSME1, PSME2, PTBP2, PTK2, PTMA, PTOV1, PTP4A2, PTRHD1, PTS, PTTG1IP, PUM2, PUM3, PURA, PWWP3A, PYURF, QKI, QPCT, R3HDM2, RAB11A, RAB14, RAB18, RAB21, RAB31, RAB7A, RAB9A, RABGEF1, RACK1, RAD21, RALY, RALYL, RAN, RANBP1, RAP1B, RARRES2, RB1CC1, RBBP7, RBFOX2, RBIS, RBM39, RBM47, RBM6, RBM8A, RBMS3, RBP1, RBPMS, RBX1, RDX, REEP5, RER1, RERE, REV3L, RGCC, RGN, RGS2, RGS3, RHBDD2, RHEB, RHOB, RHOBTB1, RHOC, RIMS2, RLF, RNASEK, RNF181, RNF187, RNF5, RNF7, RNMT, ROBO1, ROGDI, ROMO1, RORA, RPL10, RPL10A, RPL11, RPL12, RPL13, RPL13A, RPL14, RPL15, RPL17, RPL18, RPL18A, RPL19, RPL21, RPL23, RPL23A, RPL26, RPL27A, RPL28, RPL29, RPL3, RPL30, RPL31, RPL32, RPL34, RPL35, RPL35A, RPL36, RPL36A, RPL37, RPL39, RPL4, RPL41, RPL7, RPL7A, RPL7L1, RPL8, RPLP0, RPLP2, RPN2, RPS11, RPS12, RPS14, RPS15, RPS15A, RPS16, RPS17, RPS18, RPS19, RPS2, RPS21, RPS23, RPS24, RPS25, RPS27, RPS27L, RPS29, RPS3, RPS4Y1, RPS5, RPS6, RPS7, RPS8, RPS9, RPSA, RRAGA, RRM2B, RSRC2, RTF1, RTL8C, RTN4, RUVBL2, RWDD1, S100A11, S100A6, SAR1B, SARNP, SAT1, SAT2, SBDS, SBF2, SCAF11, SCAND1, SCAP, SCARB1, SCD, SCD5, SCFD1, SCMH1, SCML1, SCP2, SCPEP1, SDC3, SDF2, SEC11A, SEC11C, SEC14L1, SEC22B, SEC61G, SECISBP2L, SELENOH, SELENOK, SELENOP, SELENOW, SEMA6A, SENP6, SEPTIN4, SEPTIN6, SERBP1, SERINC1, SERINC3, SERP1, SERPINA5, SERPINB1, SET, SETD5, SF1, SF3B2, SF3B5, SF3B6, SFPQ, SFXN1, SFXN4, SGK1, SGMS1, SH3BGRL3, SH3PXD2B, SIK3, SINHCAF, SIPA1L1, SIVA1, SKAP2, SLC12A2, SLC16A9, SLC23A2, SLC25A3, SLC25A37, SLC25A4, SLC25A5, SLC25A6, SLC26A2, SLC2A1, SLC2A13, SLC35F5, SLC38A2, SLC3A2, SLC40A1, SLC47A1, SLC8A1, SLIT2, SLMAP, SLX9, SMAD2, SMARCA1, SMARCA2, SMARCA5, SMARCC1, SMC5, SMCHD1, SMIM14, SMIM30, SMS, SMYD3, SNCG, SNRPB, SNRPB2, SNRPC, SNRPD1, SNRPD2, SNRPE, SNRPF, SNRPG, SNU13, SNX5, SOAT1, SOD1, SOD2, SORBS2, SP100, SPAG7, SPART, SPATC1L, SPINT2, SPPL3, SPSB3, SPTBN1, SPTSSA, SQLE, SQSTM1, SRA1, SREBF1, SREBF2, SRPK2, SRPRA, SRSF10, SRSF5, SRSF9, SSBP1, SSBP2, SSR1, SSR3, SSR4, ST13, ST3GAL3, ST3GAL4, ST3GAL5, ST3GAL6, STAG1, STAR, STARD10, STARD7, STAT1, STAT3, STEAP1B, STK17B, STK3, STMN1, STOML2, STRAP, STT3B, SUCLG2, SULT2A1, SUMO1, SUPT3H, SUPT4H1, SURF6, SYF2, SYMPK, SYNCRIP, SYNE1, SYPL1, TACC1, TAF10, TAF11, TAF15, TAPBP, TAX1BP1, TBC1D4, TBC1D5, TBCA, TBX3, TCAF1, TCEA3, TCEAL3, TCEAL9, TCF12, TCF7L2, TCP1, TDG, TECR, TENM3, TENT5A, TEX264, TGFBR3, TGOLN2, THSD7A, TIMM13, TIMM17A, TIMM17B, TIMM44, TIMM8B, TIMP1, TIMP2, TLE1, TLE4, TLE5, TLN1, TM9SF2, TM9SF3, TMA7, TMBIM4, TMBIM6, TMED1, TMED10, TMED4, TMED7, TMED9, TMEM106B, TMEM120A, TMEM123, TMEM14A, TMEM167A, TMEM205, TMEM219, TMEM237, TMEM245, TMEM263, TMEM41B, TMEM50A, TMEM59, TMEM9, TMEM97, TMSB10, TMSB4X, TMT1A, TNIK, TNNI3, TOB1, TOMM20, TOMM5, TOMM6, TOMM7, TOR1AIP2, TPD52L1, TPI1, TPM1, TPM2, TPM3, TPP1, TPT1, TRA2A, TRAM1, TRAPPC5, TRAPPC9, TRIO, TSG101, TSHZ2, TSNAX, TSPAN7, TSPO, TSPYL1, TST, TTC28, TUBA1A, TUBA1B, TUBB, TUBB4A, TUFM, TUSC3, TUT4, TVP23C, TXN2, TXNIP, TXNRD1, UBA1, UBA2, UBC, UBE2E3, UBE2M, UBE2N, UBE2V2, UFM1, UFSP2, UGCG, UGP2, UQCC2, UQCC5, UQCR11, UQCRB, UQCRC1, UQCRFS1, UQCRH, UQCRQ, USP22, USP34, USP9Y, UST, UVRAG, VAMP2, VAT1, VAT1L, VBP1, VCAN, VCL, VEGFA, VIM, VPS28, VSTM4, WBP2, WDFY2, WDR45B, WDR83OS, WHRN, WNK1, WTAP, WWOX, WWTR1, XBP1, XRCC6, XRN2, YBX1, YME1L1, YPEL5, YTHDF2, YWHAB, YWHAE, YWHAG, YWHAZ, YY1, ZBTB20, ZBTB38, ZCCHC7, ZCRB1, ZEB2, ZFAND3, ZFAND5, ZFP36, ZFP36L1, ZFP36L2, ZFP91, ZG16B, ZKSCAN1, ZMAT3, ZMYM2, ZNF275, ZNF292, ZNF331, ZNF428, ZNF503, ZNF536, ZNF565, ZNF609, ZNF638, ZNF706, ZNF711, ZNF827, ZNF83, ZNHIT1
Column: ADVS-12-2413493-s008.xlsx-ACA-No_vs_FAD-Supplementary_Table_5A_Differentially_expressed_genes_ACA-No_vs_FAD

Genes (1663): AADAC, AAMDC, AAMP, AARS1, ABCG1, ABHD14B, ABHD16A, ABHD2, ABL1, ABLIM1, ABTB2, ACAD9, ACADVL, ACIN1, ACLY, ACO1, ACO2, ACOT2, ACP2, ACSL4, ACTA2, ACTB, ACTG1, ACTN1, ACTR1B, ADD1, ADGRV1, ADIPOR1, ADIPOR2, AGPAT3, AHDC1, AHNAK, AIDA, AIFM1, AIG1, AIMP1, AIMP2, AK2, AK3, AK6, AKAP13, AKAP7, AKR1B1, ALAD, ALDH2, ALDH3A2, ALDH9A1, ALDOC, ALKBH5, ALKBH7, ALPL, AMFR, AMZ2, ANAPC11, ANAPC13, ANAPC16, ANAPC5, ANKHD1, ANKRD11, ANKRD12, ANKRD17, ANP32B, ANTXR1, ANXA11, ANXA2, ANXA5, ANXA6, AOC3, AOX1, AP2M1, AP2S1, AP3D1, APH1A, API5, APLP2, APMAP, APOBEC3C, APOC1, APOE, APP, APPL1, APRT, ARAF, ARCN1, ARF1, ARF3, ARF4, ARF6, ARHGAP1, ARID1A, ARID4B, ARIH1, ARL2, ARL6IP1, ARL6IP4, ARL8B, ARMC1, ARMCX2, ARMCX3, ARMCX6, ARPC2, ARPC3, ARRDC3, AS3MT, ASB4, ASNSD1, ASXL1, ATF4, ATF6, ATG101, ATG13, ATN1, ATOX1, ATP1B1, ATP1B3, ATP2A2, ATP5F1C, ATP5F1D, ATP5F1E, ATP5IF1, ATP5MC1, ATP5MC3, ATP5ME, ATP5MF, ATP5MG, ATP5MJ, ATP5MK, ATP5PF, ATP5PO, ATP6AP1, ATP6V0B, ATP6V0C, ATP6V0D1, ATP6V1A, ATP6V1B2, ATP6V1D, ATP6V1E1, ATP6V1G1, ATPAF1, ATXN2L, AURKAIP1, AVPI1, AZIN1, B4GALT1, BABAM2, BAG3, BAG6, BAHD1, BANF1, BAZ1B, BBLN, BBS2, BBX, BCL2L13, BCL7B, BET1L, BEX2, BEX3, BEX4, BHLHE40, BICD2, BIN1, BLTP1, BLTP2, BORCS7, BPTF, BRD2, BRD4, BRI3, BSDC1, BSG, BST2, BTF3, BTG1, BTG2, BTN3A1, BTN3A2, BUB3, C11orf96, C12orf57, C18orf32, C19orf53, C1QBP, C1QTNF1, C1S, C1orf122, C3, C5orf15, C6orf89, C7, C9orf78, CACNA1H, CALM1, CALM2, CAMK1, CAMTA1, CANX, CAP1, CAPN1, CARHSP1, CASP9, CAST, CAVIN1, CBR1, CBX3, CBX4, CBX7, CCDC107, CCDC28A, CCDC6, CCDC69, CCDC85B, CCDC86, CCDC90B, CCN3, CCND1, CCND2, CCNI, CCNL2, CCSER2, CCT6A, CCT7, CCZ1, CD151, CD276, CD46, CD74, CD9, CD99, CDC16, CDC42BPA, CDC42EP4, CDC42SE1, CDC5L, CDC73, CDH2, CDIPT, CDK2AP2, CDK4, CDK9, CDKN1A, CDKN1C, CEP350, CERK, CERS2, CES2, CFAP97, CFDP1, CFL1, CFLAR, CHCHD1, CHCHD10, CHCHD2, CHD2, CHD3, CHD4, CHIC2, CHMP1B, CHMP2A, CHMP2B, CHMP5, CHPT1, CHURC1, CIAO2B, CIB1, CIDEB, CISD3, CITED2, CIZ1, CKAP4, CKS2, CLDN1, CLDND1, CLIP1, CLK1, CLPTM1L, CLPX, CLSTN1, CLTB, CMIP, CMPK1, CMTM6, CNBP, CNDP2, CNOT6L, CNPPD1, CNPY2, COA4, COA6, COL15A1, COL18A1, COL4A2, COMMD6, COPE, COPG1, COPS7A, COPS9, COX14, COX15, COX16, COX17, COX20, COX5A, COX5B, COX6B1, COX6C, COX7A1, COX7A2, COX7B, COX7C, COX8A, COXFA4, CPB1, CPEB4, CPSF7, CPT1A, CRAT, CREBL2, CREG1, CREM, CRTAP, CS, CSDE1, CSNK1D, CSNK1G2, CSNK2B, CST3, CTBP1, CTDNEP1, CTDSP1, CTDSP2, CTNNA1, CTNNB1, CTNND1, CTR9, CTSA, CTSB, CTSD, CTSF, CTSL, CUX1, CXCR4, CXXC5, CYB561A3, CYB5R3, CYBRD1, CYC1, CYCS, CYP11A1, CYP11B1, CYP11B2, CYP17A1, CYP21A2, CYP27A1, CYP51A1, CYSTM1, DAB2, DAD1, DAP, DAP3, DAPL1, DAZAP1, DAZAP2, DBI, DBNDD2, DBNL, DCAF11, DCAF12, DCAF7, DCAF8, DCN, DCTD, DCTN3, DDB1, DDR1, DDRGK1, DDT, DDX1, DDX17, DDX18, DDX23, DDX24, DDX39B, DDX3X, DDX5, DDX50, DDX6, DEXI, DFFA, DGLUCY, DGUOK, DHCR24, DHCR7, DHX15, DIAPH1, DKC1, DLG5, DLK1, DLST, DMPK, DNAJB1, DNAJB4, DNAJB9, DNAJC10, DNAJC12, DNAJC19, DNAJC5, DNASE2, DNER, DNPH1, DPM3, DPP7, DPYSL2, DR1, DST, DSTN, DTX3, DUSP1, DUSP16, DUSP4, DXO, DYNC1H1, DYNLL1, DYNLL2, DYNLRB1, DYNLT3, EAPP, ECE1, ECH1, ECHS1, ECI2, ECPAS, EDF1, EEF1A1, EEF1D, EEF1G, EEF2, EEIG1, EFCAB14, EGR1, EI24, EID1, EIF1AX, EIF1B, EIF2AK1, EIF2S1, EIF2S2, EIF3A, EIF3D, EIF3G, EIF3I, EIF3J, EIF3K, EIF3L, EIF3M, EIF4A1, EIF4A2, EIF4B, EIF4E, EIF4EBP2, EIF4G2, EIF4H, EIF5, ELAC2, ELL2, ELOB, ELOVL5, ELP1, EMC8, EMD, EML2, ENAH, ENO1, ENSA, ENY2, EP300, EPB41L1, ERCC5, ERGIC1, ERLEC1, ESYT1, ESYT2, ETF1, ETFB, ETFDH, ETFRF1, ETV1, EWSR1, EXOSC6, EZR, F11R, FADS1, FADS2, FAM107B, FAM120A, FAM13B, FAM162A, FAM168B, FAM32A, FAM3C, FAU, FAXDC2, FBRSL1, FBXO7, FDX1, FGF12, FHL2, FIS1, FKBP1A, FKBP3, FKBP5, FKBP9, FLNB, FLOT1, FMC1, FN3KRP, FOS, FOSB, FOXK2, FOXN3, FOXO1, FOXO3, FOXO4, FSTL1, FTH1, FTL, FTO, FUBP1, FURIN, FUS, GABARAPL1, GABARAPL2, GADD45B, GADD45GIP1, GALC, GALNT1, GALNT2, GANAB, GAPDH, GATA6, GBP2, GDI1, GDI2, GGA2, GGNBP2, GHDC, GID8, GLMP, GLRX, GLRX5, GLUD1, GNA12, GNAI3, GNAS, GNB1, GNB2, GNG12, GNG5, GNPDA1, GNPTG, GNS, GOLGA7, GOLM2, GOLPH3, GORASP2, GPAM, GPD1L, GPI, GPR107, GPX4, GRB14, GRB2, GRINA, GRK2, GRPEL1, GSN, GSPT1, GSR, GSTA4, GSTO1, GSTP1, GSTT2B, GTF2A2, GTF2F2, GTF2H5, GTF3C6, GUK1, H1-0, H2AJ, H3-3A, H4C3, H6PD, HADHB, HARS2, HCFC1, HDAC1, HDAC7, HDGF, HDLBP, HES1, HEXIM1, HIF1A, HIGD2A, HINT1, HK1, HLA-A, HLA-B, HLA-C, HLA-DPA1, HLA-DPB1, HLA-DRA, HLA-DRB1, HLA-E, HLA-F, HMBOX1, HMGB1, HMGCS1, HMGN2, HMGN3, HNRNPA0, HNRNPA1, HNRNPAB, HNRNPC, HNRNPF, HNRNPL, HNRNPU, HNRNPUL1, HOXA10, HOXB2, HP1BP3, HPCAL1, HPS1, HSBP1, HSD17B10, HSD3B2, HSP90B1, HSPA1A, HSPA1B, HSPA4, HSPA5, HSPA8, HSPA9, HSPB1, HSPB6, HSPB7, HSPE1, HTATSF1, HTRA1, HUWE1, IAH1, ID2, IDH3A, IDI1, IDS, IER3IP1, IFI27, IFI27L2, IFI30, IFI6, IFITM10, IFITM2, IFITM3, IFNGR2, IGBP1, IGF2R, IGFBP7, IL1R1, IL6ST, ILF2, ILRUN, IMPDH2, INAFM1, INHA, INSIG1, IPO7, IQSEC1, IRAK1, IRF2BP2, IRF2BPL, IRS1, ISCA1, ITGA2, ITGB1, ITGB5, ITM2C, ITPRIPL2, ITSN1, ITSN2, IVD, IVNS1ABP, JAK1, JPT1, JTB, JUND, KANK2, KARS1, KAT6A, KCMF1, KCNK3, KDELR2, KDM2A, KDM5A, KDM5C, KGD4, KHDRBS1, KHSRP, KIAA0930, KIAA2013, KIF13A, KIF16B, KIF1B, KIF1C, KIF3B, KLC1, KLF6, KLF9, KLHL21, KMT2A, KMT2C, KMT2E, KPNA3, KPNB1, KREMEN1, KRT10, KRTCAP2, KTN1, LAMC1, LAMP1, LAMP5, LAMTOR4, LAMTOR5, LAPTM4A, LARP1, LARP4B, LASP1, LCP1, LDHA, LDHB, LENG8, LEPROTL1, LGALS1, LGALS3BP, LIPA, LITAF, LLPH, LMAN1, LONP1, LPCAT3, LRMDA, LRP10, LRRC41, LRRC47, LRRC59, LRRC75A, LRRC8B, LRRFIP1, LSM3, LSM5, LSM7, LSP1, LTAP1, LUC7L2, LUC7L3, LUZP1, LUZP2, LY6D, LY6E, LYPLA1, LYRM2, MACF1, MAGED1, MAGED2, MAN1A2, MAP2K1, MAP3K13, MAP3K5, MAP4, MAPK1IP1L, MAPKAP1, MAPKAPK2, MAPKAPK3, MAPRE1, MAPRE2, MARK3, MAT2A, MAVS, MAX, MAZ, MBD2, MBNL2, MBNL3, MBTPS1, MC2R, MCAM, MCL1, MCOLN3, MCTS1, MDFIC, MDH1, ME1, MEA1, MEF2C, MEF2D, MEPCE, METAP2, METTL17, METTL26, MFSD6, MGARP, MGP, MGST1, MGST2, MGST3, MICOS10, MICOS13, MID1IP1, MIF, MIMS2, MKNK2, MLF2, MLLT1, MLLT6, MLXIP, MLXIPL, MMP24OS, MOB1A, MOB4, MOCS2, MPRIP, MPV17, MRAS, MRFAP1, MRPL10, MRPL17, MRPL18, MRPL20, MRPL27, MRPL33, MRPL36, MRPL41, MRPL49, MRPL51, MRPL52, MRPL54, MRPL57, MRPS18C, MRPS21, MRPS22, MRPS23, MRPS26, MRPS28, MRPS33, MRPS34, MSL1, MSMO1, MSN, MSRB2, MT1E, MT1X, MT2A, MT3, MTCH1, MTCL2, MTIF3, MTSS1, MXI1, MXRA7, MYADM, MYDGF, MYH9, MYL12B, MYL6, MYL9, MYO1D, MYZAP, MZT2A, MZT2B, NAA38, NAA50, NACA, NADK, NAPA, NAT10, NAXD, NCOA4, NCOA7, NCOR1, NCSTN, NDEL1, NDFIP1, NDRG1, NDRG2, NDRG3, NDRG4, NDUFA1, NDUFA11, NDUFA12, NDUFA13, NDUFA2, NDUFA3, NDUFA5, NDUFA7, NDUFAB1, NDUFAF8, NDUFB1, NDUFB10, NDUFB2, NDUFB3, NDUFB4, NDUFB5, NDUFB6, NDUFB7, NDUFC1, NDUFC2, NDUFS4, NDUFS5, NDUFS6, NDUFS7, NDUFS8, NDUFV2, NDUFV3, NEDD8, NEK7, NEU1, NFE2L1, NFIA, NFIX, NGEF, NGRN, NHERF1, NHP2, NIBAN2, NICOL1, NIPBL, NKTR, NLK, NME1, NME2, NME3, NOB1, NOLC1, NOMO1, NONO, NOP10, NOP56, NPC1, NPC2, NPM1, NPTX2, NQO1, NQO2, NR1D1, NR5A1, NRCAM, NSA2, NSD3, NSDHL, NSF, NT5C2, NUB1, NUCLEOLIN, NUDC, NUP62, NUPR1, NUTF2, NXF1, OAF, OAT, OAZ2, OCIAD1, ORMDL3, OS9, OSBP, OSBPL1A, OSBPL8, OSBPL9, OST4, OSTC, OXR1, OXSR1, PABPC1, PABPC4, PAIP2, PAM, PAPOLA, PAPSS2, PAQR5, PARP4, PARVA, PBXIP1, PC, PCF11, PCGF3, PCM1, PCNA, PCP4, PCYT1A, PDCD4, PDCD5, PDE6D, PDHA1, PDIA3, PDIA6, PDK4, PDLIM5, PDP1, PEA15, PEG10, PET100, PEX19, PEX26, PFDN2, PFDN5, PFN1, PGK1, PGM1, PGRMC2, PHC2, PHF10, PHIP, PHLDA1, PHPT1, PIGP, PIK3IP1, PIK3R2, PIM3, PITPNA, PKM, PLAAT3, PLEKHA2, PLEKHB2, PLOD2, PLP2, PLPP1, PLTP, PLXDC2, PNKD, PNPLA2, PNPLA8, POLDIP2, POLDIP3, POLR1D, POLR2A, POLR2F, POLR2I, POLR2J, POLR2K, POLR2L, POLR3E, POMP, POR, PPA1, PPIA, PPIB, PPIF, PPP1CC, PPP1R11, PPP1R12A, PPP1R14A, PPP2CA, PPP2CB, PPP2R5C, PPP4R3B, PPTC7, PRDX1, PRDX2, PRDX3, PRDX6, PRELID1, PREPL, PRKACA, PRKAR2A, PROX1, PRPF40A, PRPF8, PRPS1, PRR13, PRRC1, PRRC2B, PRRC2C, PRXL2A, PRXL2B, PSAP, PSD3, PSMA2, PSMA3, PSMA4, PSMA7, PSMB3, PSMB4, PSMB5, PSMC1, PSMC4, PSMD8, PSME2, PSME3, PSMF1, PTBP1, PTDSS1, PTEN, PTK2, PTMA, PTMS, PTOV1, PTP4A2, PTTG1IP, PURB, PXN, PYGO2, QPRT, QSOX1, RAB10, RAB11B, RAB13, RAB1B, RAB22A, RAB27A, RAB31, RAB34, RAB5B, RAB6A, RAB7A, RAB9A, RABAC1, RAC1, RANBP1, RANBP2, RAP1GAP, RAPGEF1, RARRES2, RBIS, RBL2, RBM22, RBM25, RBM3, RBM4, RBM5, RBP1, RBPJ, RBPMS, RBX1, RDH11, RELA, REPIN1, RER1, REST, RETREG2, RETSAT, REXO2, RGN, RGS2, RHBDD2, RHEB, RHOA, RHOBTB3, RHOG, RHOQ, RIC8A, RITA1, RNASEH2C, RNASEK, RND3, RNF10, RNF114, RNF130, RNF141, RNF149, RNF167, RNF181, RNF187, RNF213, RNF220, RNF5, RNF7, RNPS1, ROCK2, ROMO1, RORA, RPL10, RPL10A, RPL11, RPL12, RPL13, RPL18, RPL18A, RPL19, RPL21, RPL22L1, RPL24, RPL26, RPL26L1, RPL28, RPL29, RPL30, RPL31, RPL32, RPL35, RPL35A, RPL36, RPL36A, RPL36AL, RPL37, RPL37A, RPL39, RPL4, RPL41, RPL5, RPL7A, RPL8, RPLP1, RPLP2, RPRD1A, RPS10, RPS12, RPS13, RPS14, RPS15, RPS15A, RPS17, RPS18, RPS19, RPS19BP1, RPS2, RPS20, RPS21, RPS23, RPS26, RPS27, RPS27A, RPS27L, RPS28, RPS3, RPS3A, RPS4X, RPS5, RPS7, RPS8, RPS9, RPSA, RRBP1, RSF1, RSL1D1, RSL24D1, RSU1, RTF1, RTF2, RTL8A, RTN3, RTRAF, RUSF1, RWDD1, RWDD4, RXRA, RYBP, S100A10, S100A11, S100A13, S100A6, S1PR3, SAMHD1, SAP30L, SARAF, SARNP, SAT2, SC5D, SCAMP2, SCAND1, SCAP, SCARB2, SCD, SCD5, SCOC, SDC1, SDC3, SDCBP, SDHA, SDHB, SEC11A, SEC11C, SEC13, SEC14L1, SEC16A, SEC61B, SEC61G, SEC62, SECISBP2L, SELENOH, SELENOK, SELENOS, SELENOW, SEM1, SEMA6A, SENP6, SEPHS1, SEPHS2, SEPTIN4, SEPTIN9, SERBP1, SERF2, SERINC3, SERP1, SERPINA5, SERPINB1, SET, SETX, SF1, SF3A1, SF3B1, SF3B4, SF3B5, SF3B6, SFPQ, SGK1, SH3BP5, SH3KBP1, SHFL, SHISA5, SIGMAR1, SKI, SKP1, SLC11A2, SLC16A2, SLC16A9, SLC1A4, SLC25A23, SLC25A28, SLC25A39, SLC25A4, SLC26A11, SLC29A1, SLC35B2, SLC35E1, SLC39A1, SLC39A10, SLC39A14, SLC40A1, SLC41A1, SLC46A1, SLC6A6, SLC8B1, SLIRP, SLITRK4, SLMAP, SMARCA4, SMDT1, SMIM10L1, SMIM10L2A, SMIM14, SMIM19, SMIM26, SNAP29, SNAP47, SNCG, SND1, SNRPB, SNRPB2, SNRPD1, SNRPD3, SNRPE, SNRPF, SNRPG, SNTB1, SNU13, SNX1, SNX12, SNX6, SNX9, SORD, SPARC, SPART, SPCS1, SPCS2, SPEN, SPG21, SPOCK2, SPSB3, SPTAN1, SREBF2, SREK1IP1, SRGN, SRP14, SRP19, SRP9, SRPRA, SRRT, SRSF2, SRSF7, SRXN1, SSB, SSBP1, SSBP3, SSR2, SSR4, SSU72, ST3GAL1, STAR, STAT3, STAT5B, STAT6, STAU1, STIM1, STK17B, STK24, STK4, STMN3, STX16, SUB1, SUGCT, SUGP2, SULT1A1, SULT2A1, SUMF2, SUMO2, SUMO3, SUN2, SUPT4H1, SUPT5H, SURF4, SUSD6, SYF2, SYNE1, SYNE2, SYNPO, TADA2B, TAF15, TAGLN2, TAOK2, TAP1, TAX1BP1, TAX1BP3, TBC1D10B, TBC1D4, TBC1D5, TBC1D9B, TBCA, TBL1X, TCEAL1, TCEAL4, TCEAL8, TCEAL9, TCERG1, TCF25, TCP1, TECR, TERF2IP, TEX2, TFAM, TFDP2, TGFBR3, TGOLN2, THOC2, THRA, THRAP3, TIAL1, TIMM13, TIMM17A, TIMM8B, TIMP1, TIMP2, TIMP3, TKFC, TLCD4, TLE5, TLN1, TM7SF2, TM7SF3, TMA7, TMBIM1, TMCO1, TMED9, TMEM109, TMEM120A, TMEM123, TMEM126B, TMEM138, TMEM14A, TMEM14C, TMEM165, TMEM167A, TMEM167B, TMEM183A, TMEM184C, TMEM192, TMEM205, TMEM208, TMEM214, TMEM245, TMEM248, TMEM256, TMEM258, TMEM259, TMEM43, TMEM64, TMEM97, TMEM9B, TMSB10, TMSB4X, TMT1A, TMX2, TMX4, TNFRSF10B, TNPO2, TNPO3, TNS1, TOB1, TOLLIP, TOM1L2, TOMM5, TOMM6, TOMM7, TOR1AIP1, TP53INP2, TPM1, TPM2, TPM3, TPM4, TPP1, TPRG1L, TPST2, TRA2B, TRAPPC2L, TRAPPC5, TRIM56, TRIM8, TRIP10, TRIP12, TRIR, TRUB1, TRUB2, TSC22D1, TSC22D3, TSHZ2, TSPAN18, TSPAN31, TSPAN7, TSPO, TSPYL1, TSPYL2, TSPYL4, TSR2, TST, TSTD1, TTC17, TUBA1B, TUBB, TUBB4B, TUG1, TUSC3, TWF1, TXN, TXN2, TXNDC12, TXNDC17, TXNDC5, TXNL4A, TYK2, U2AF2, UACA, UAP1, UBA1, UBA2, UBA52, UBAP1, UBE2A, UBE2B, UBE2D2, UBE2E1, UBE2H, UBE2I, UBE2L6, UBE2Q1, UBE2Z, UBE3A, UBL5, UFL1, UFSP2, UGCG, UGP2, ULK1, UNC119B, UPF1, UQCC2, UQCC5, UQCR10, UQCR11, UQCRB, UQCRH, UQCRQ, URI1, USB1, USF2, USP14, USP22, USP7, USP8, UTRN, VAMP2, VAMP5, VAPB, VAT1, VCAM1, VCAN, VDR, VEGFB, VHL, VIM, VKORC1, VPS28, VPS29, VPS4A, WAC, WASF2, WBP1, WBP11, WBP1L, WBP2, WDR6, WDR82, WDR83OS, WIPF2, WNK1, WSB1, WWC3, XIAP, XPO7, XRCC6, YARS1, YBX1, YPEL3, YPEL5, YTHDC1, YTHDF1, YWHAB, YWHAQ, YWHAZ, YY1, ZBED1, ZBTB4, ZBTB40, ZBTB7A, ZC3H13, ZC3H15, ZC3H6, ZC3H7A, ZC3HAV1, ZDHHC3, ZFHX3, ZFP36, ZFP36L1, ZFP36L2, ZFP91, ZFR, ZFYVE9, ZMAT2, ZMYND11, ZMYND8, ZNF207, ZNF275, ZNF410, ZNF638, ZNF655, ZNHIT1, ZRANB1
Column: ADVS-12-2413493-s008.xlsx-ACA-Conn_vs_ACA-No-Supplementary_Table_5C_Differentially_expressed_genes_ACA-Conn_vs_ACA-No

Paper: PMC12165089 (part 1 of 3)
